Source: Rummagene, which extracts columns of genes from supplementary tables. Genes are given as human symbols even where the study used another organism, and not in the table's order.

Genes (128): AP2A1 IZUMO1 SCG3 FZD3 RNPS1 SLC25A13 PCDH7 GANAB ARHGAP35 PGAP4 ATP2A3 PARM1 GRIN2A GRK5 ATP2C2 TSC1 CSDE1 PLK4 TBXT AARS2 CGAS ANK2 CWC27 DZANK1 CTDP1 RIMS2 LOXL4 PRDM14 TMEM165 TMCC2 SETD2 RRN3 ZFHX4 SLC7A4 NDUFV1 NAV3 PPM1G ZBTB40 BIN1 FZR1 FAM187B KEAP1 SLC14A2 TNFSF13B HS6ST2 ZNF627 GRID2 SPINK7 OR4D1 CRIM1 TTN ZIC1 CYP11B1 KCNJ15 CCAR2 IKZF2 MYBPC1 CPD UQCRFS1 HADHA RP1 OR14A2 REPIN1 CFAP43 POLA2 BTBD8 SLIT3 BLTP1 JUP ZNF687 ADGRG4 SLC6A7 MARK4 MRPS18A DNAJB5 CAPZA3 WDR87 CLHC1 RNF181 ANO2 NIPAL1 KMT2E VPS53 SIX2 NRDC CDKN2A ZNF704 MIOS H4C13 CFAP47 GRM3 OR52I1 TMEM208 CCDC7 PTPRG FAM193B TGFBRAP1 ALDH1B1 ENAM CELF2 MYCN TP53 OPN1SW SPTBN4 NRXN1 BOD1L1 TGM2 OTUD5 PCCA SH3RF2 SLC27A6 KMT2D MAEL FNDC7 MYO5A CCDC178 JADE2 EEFSEC ARL11 CCT5 F9 POLR2J3 PSD3 AKAP13 AHNAK2 TRIM50 DSCAM IQGAP2
Column: pgen.1007679.s004.xlsx-Table_S4-Unnamed_1
Caption: single mutation in a single post-treatment tumor sample in comparison to the pre-treatment sample (**S4 Table**)  Genes and variants showing a significant increase in cancer cell fraction (> 0.5) in a post-treatment sample.(XLSX)  Click here for additional data file

Genes (410): NUBPL RANBP3L INO80 IFT81 AHCTF1 FBXO40 ENAM SPOCD1 BRCC3 CCDC7 GDAP2 ACTN1 LPIN2 PTPRG ADGRL3 VSIR RP1 PPARGC1A FAT3 URGCP ARHGAP44 GRIN2A ARHGAP35 ZNF627 HTR5A DNAJB5 TIGD3 CLCN7 ARHGAP22 TTN PTEN NDUFV1 CCR8 KEAP1 MDN1 KMT2D COL24A1 SLC25A23 ZNF711 SPINK7 TGM2 C18orf54 SPTB FAM187B SLC39A14 LMTK2 NRDC RNASEL RNF181 RAPGEFL1 NCBP2L MAP3K12 MIOS MXRA5 REPIN1 NOS3 ERCC6L2 ANK2 GRID2 RIMS2 PRB3 GEN1 RMC1 PLK4 CLCNKB POLA2 IQGAP2 CYP11B1 GRK5 GON4L ZSCAN12 CDC50B OR2V2 THNSL1 MAN2A1 RYR2 GTF3C6 TTC3 ABCB6 NLRP4 VSX1 EIF2S3B CGAS TCF7L2 BOD1L1 DUXA MYCN VPS53 RGL1 KDM5C LAYN PCBP3 HIVEP1 RPIA GPR108 WDR87 TMEM176A MUC16 DSCAM IKZF2 FLG2 TMEM208 RASAL3 DACT2 OPN1SW SLC14A2 PCCA SPTBN4 SNAPC4 ZNF473 KMT2E USP25 WIPI2 AKAP13 ING4 FAM13B H4C13 BICRA AARS2 FAM177B ZNF317 CRIM1 ASPH SETD2 SLC7A4 ARHGEF10 SCN8A ATXN2 ALDH1B1 HADHA SCAI SH3BGRL3 ZNF687 HYI PCDH7 OR14A2 SPHKAP ADGRB1 AP2A1 CEP250 MRPS7 BEND3 ZNFX1 BTN2A2 CAMKK2 LPAR2 ZNF177 HMCN1 LUZP1 MRPS18A EEFSEC ZBTB40 MARK4 AHNAK2 TBXT TEKTL1 SLC27A6 TAF1L UTP4 TEX15 BIN1 ITPR1 DZANK1 PARM1 ATP2C2 PTCD1 RAP1GAP2 ANKRD34A TBX10 PACS2 AFAP1L2 CCDC141 WDR59 DCLRE1A SH3RF2 FAM193B SLIT3 TMCC2 FAM81B PCDH17 C1orf105 CCAR2 PCDHA12 SMARCA4 ATAD2B MPEG1 SVIL FLRT2 NFE2L2 PSD3 PCDHB16 OR5W2 ULK2 POLR2J3 PCDH15 JUP RRN3 OR4D1 FHL5 SPEG SHROOM4 TUBA4A MMAA COTL1 BTBD8 ATP8A2 CELF2 KBTBD2 DNAH11 CD68 MYBPC1 NCOR2 DOK1 RADIL PRELID1 CAPZA3 GFAP SCG3 PTPRN2 UNC5B FZD3 DTHD1 TOB1 CAPN15 F9 SLC13A4 SIX2 IZUMO1 GRM3 TMEM165 MAN1C1 PLXNB3 BAP1 WASHC5 BLTP1 GLCCI1 LYPD3 PLEKHH1 MYO5A GAS2L1 CLINT1 UQCRFS1 ART3 KRTAP20-2 DAPK1 TMPRSS9 ZFHX4 ASCC3 ASXL1 SLC9A2 GANAB ALDH1L1 CFAP47 OR52J3 OR4N2 CCN1 ATL2 KCNH5 HS6ST2 TPRA1 SHANK3 CCT5 SIDT1 SHC1 ARL11 TESC FH ATP2A1 ZNF808 ATP2A3 AKAP7 PPP6R2 KSR1 MCCC2 CAD CFAP221 AAMP F5 VHL NUCLEOLIN EPHA7 KIF21B CPD PGAP4 TNFSF13B INTS5 APCDD1 PTPRK NRXN1 CLEC12A TIGD1 CA10 NRG3 ALPK2 FNDC7 CSDE1 SNTB1 MEGF6 ITPR2 MARCHF4 ACKR3 MAEL JADE2 TMED8 ZNF439 MYH11 CFAP43 TTBK2 SAMHD1 NAV3 OR51I1 ZBTB47 SART1 BABAM2 MAPK8IP3 FTSJ3 TRAK2 CACNA1A CWC27 ADARB1 WDR17 KLHL17 RNPS1 GHITM LIFR USP19 C11orf96 CCN2 SHANK1 DCUN1D3 ITGAD TSC1 CDKN2A NIPAL3 DNAI2 ZNF555 POLR1C ATP1A2 LOXL4 ADAMTSL3 RGMA GPR65 ZNF704 GLDN ACIN1 OVGP1 PRDM14 KRTAP13-2 FZR1 CTDP1 CERS4 TP53 CCDC178 ANKRD18A GLYAT FER1L6 SLC6A7 MTCL2 PBRM1 FN1 SETX SUCO OR52I1 TRPM6 MECOM GAK SMG7 GATD3 NSD3 OTUD5 PHC2 ADGRG4 ZNF850 ANO2 GLI3 MORC2 CLHC1 PMM1 ZIC1 BRINP3 C3AR1 FANCM SLC15A3 TBC1D23 DEFB132 ZNF208 JPH3 CEP85 SYCN SLC25A13 CDHR2 SV2C YLPM1 TGFBRAP1 HSPBAP1 NEB FTH1 TRIM50 NIPAL1 ANKRD2 PPM1G ADAMTSL4 ANHX SCT TIE1 INTS6 RABGAP1 PIEZO1 KCNJ15 ITGA7
Column: pgen.1007679.s001.xlsx-Table_S1-Unnamed_1
Caption: variants were identified in these six patients’ biopsies, including both pre-treatment and post-treatment samples (**S1 Table**)  All mutations seen in 6 RCC samples either pre-treatment or post-treatment with rapalog.(XLSX)  Click here for additional data file

Paper: PMC6181431
